Paper: PMC10202647
Gene lists read by software from the paper's tables and supplementary files (Rummagene). Names were converted to human gene symbols, whatever the organism studied; row order is not kept.

Column: cvad010_supplementary_data.pdf-1-Gene
Caption: embryonic day 10.5 (E10.5) and at neonatal P1 were the mesodermal lineage (Mesp1+) (see **Supplementary material online**)  Click here for additional data file
Genes (27): ACTA1 ALDH1A2 GAPDH GBX2 HOXA1 MEOX1 MSX1 MSX2 MYH9 MYOCD MYOD1 OSR1 PECAM1 SMAD3 SNAI1 SNAI2 SOX10 SOX17 SOX7 SOX9 STRA6 TAGLN TBX1 TGFB1 TWIST1 TWIST2 ZIC1

Column: cvad010_supplementary_data.pdf-2-Unnamed_0
Caption: embryonic day 10.5 (E10.5) and at neonatal P1 were the mesodermal lineage (Mesp1+) (see **Supplementary material online**)  Click here for additional data file
Genes (12): CYP24A1 DAND5 DYNLT1 FOXD1 FOXI2 ODC1 SCGB1A1 SPOCK3 SPP1 TBX1 TBXT TPPP3

Column: cvad010_supplementary_data.pdf-2-Unnamed_6
Caption: embryonic day 10.5 (E10.5) and at neonatal P1 were the mesodermal lineage (Mesp1+) (see **Supplementary material online**)  Click here for additional data file
Genes (12): ACTA1 ACTA2 CNTN5 DHCR24 DHFR ITGB1BP2 MFSD1 PTGDR SEC11C TAGLN TNC TUBA1A

Column: cvad010_supplementary_data.pdf-3-HLA-B
Caption: embryonic day 10.5 (E10.5) and at neonatal P1 were the mesodermal lineage (Mesp1+) (see **Supplementary material online**)  Click here for additional data file
Genes (13): CAPN9 CFAP91 CLXN COL2A1 DRC1 GASK1B MAPK15 NRGN PKD1L1 PKIB PROM1 PSMD5 RHBDL3

Column: cvad010_supplementary_data.pdf-3-NTRK2
Caption: embryonic day 10.5 (E10.5) and at neonatal P1 were the mesodermal lineage (Mesp1+) (see **Supplementary material online**)  Click here for additional data file
Genes (10): AKR1B15 CDH11 NETO1 PLSCR5 PRAC2 PRRX2 PSMD5 SIAH3 SMOC1 SPOCK3

Column: cvad010_supplementary_data.pdf-3-LINC0110_8
Caption: embryonic day 10.5 (E10.5) and at neonatal P1 were the mesodermal lineage (Mesp1+) (see **Supplementary material online**)  Click here for additional data file
Genes (12): ALPK3 CDH2 CIART DNAJC15 EFNA1 GJA4 MYL11 NPAS4 NPY S100A4 SLC2A3 ZNF639

Column: cvad010_supplementary_data.pdf-3-RP3-_527G5_1
Caption: embryonic day 10.5 (E10.5) and at neonatal P1 were the mesodermal lineage (Mesp1+) (see **Supplementary material online**)  Click here for additional data file
Genes (10): ACAT2 HNRNPM MT-CYB MYL9 OSR1 PDLIM7 PLAT PSMB9 TCTA TP53I3

Column: cvad010_supplementary_data.pdf-3-MAOA
Caption: embryonic day 10.5 (E10.5) and at neonatal P1 were the mesodermal lineage (Mesp1+) (see **Supplementary material online**)  Click here for additional data file
Genes (9): APOA2 ATP1A2 GRK5 HSPB2 N4BP2L1 PLCXD3 PTAR1 RASL12 RRAD

Column: cvad010_supplementary_data.pdf-4-SFRP5
Caption: embryonic day 10.5 (E10.5) and at neonatal P1 were the mesodermal lineage (Mesp1+) (see **Supplementary material online**)  Click here for additional data file
Genes (12): AMIGO2 ATF7IP2 CCBE1 DACH1 DNAH2 FOXQ1 H2AJ HOXB3 IRX5 ODAM RDH10 STRA6

Column: cvad010_supplementary_data.pdf-4-LMO2
Caption: embryonic day 10.5 (E10.5) and at neonatal P1 were the mesodermal lineage (Mesp1+) (see **Supplementary material online**)  Click here for additional data file
Genes (9): CAVIN1 GSAP HNF4G LHFPL6 MUC1 PCGF5 PRKAB2 SLC2A14 TCEA3

Column: cvad010_supplementary_data.pdf-4-FUS
Caption: embryonic day 10.5 (E10.5) and at neonatal P1 were the mesodermal lineage (Mesp1+) (see **Supplementary material online**)  Click here for additional data file
Genes (10): ACTB AMH ANAPC15 AQP10 GASK1B MTG1 RAB15 SLC38A7 SNF8 TSPAN32

Column: cvad010_supplementary_data.pdf-4-HIST1H2_BD
Caption: embryonic day 10.5 (E10.5) and at neonatal P1 were the mesodermal lineage (Mesp1+) (see **Supplementary material online**)  Click here for additional data file
Genes (8): AEN DDB2 EDA2R MYCN PPP2R2B RAB25 UHMK1 UQCRB

Column: cvad010_supplementary_data.pdf-5-ADAM28
Caption: embryonic day 10.5 (E10.5) and at neonatal P1 were the mesodermal lineage (Mesp1+) (see **Supplementary material online**)  Click here for additional data file
Genes (13): C6orf118 CA2 CFAP45 FBLN7 HAPLN3 HMX1 HSPH1 MUC4 NICOL1 NXPH2 SOX9 SPAG1 SPAG6

Column: cvad010_supplementary_data.pdf-5-PTGIS
Caption: embryonic day 10.5 (E10.5) and at neonatal P1 were the mesodermal lineage (Mesp1+) (see **Supplementary material online**)  Click here for additional data file
Genes (9): AKR1C2 DUSP9 FRMD6 HOXB2 HOXB4 MAB21L2 NHS RALYL STAR

Column: cvad010_supplementary_data.pdf-5-MIR6895
Caption: embryonic day 10.5 (E10.5) and at neonatal P1 were the mesodermal lineage (Mesp1+) (see **Supplementary material online**)  Click here for additional data file
Genes (11): C18orf32 CCDC141 CD99 DRC11 NOL4 PEX19 PPP1R9A RCAN2 RWDD2B SLFN13 YBX2

Column: cvad010_supplementary_data.pdf-5-ID4
Caption: embryonic day 10.5 (E10.5) and at neonatal P1 were the mesodermal lineage (Mesp1+) (see **Supplementary material online**)  Click here for additional data file
Genes (12): ARSA CKMT1B FREM2 LANCL2 LSS MSRA NCOA5 PIK3R3 RSPO4 SCUBE3 SLC1A4 TFRC

Column: cvad010_supplementary_data.pdf-6-Unnamed_0
Caption: embryonic day 10.5 (E10.5) and at neonatal P1 were the mesodermal lineage (Mesp1+) (see **Supplementary material online**)  Click here for additional data file
Genes (11): ADAM11 ADAT1 ALKBH3 ARL4A CEP15 CFAP157 CTPS1 NAP1L3 NKAIN1 RRS1 TBX5

Column: cvad010_supplementary_data.pdf-6-Unnamed_3
Caption: embryonic day 10.5 (E10.5) and at neonatal P1 were the mesodermal lineage (Mesp1+) (see **Supplementary material online**)  Click here for additional data file
Genes (8): ACTN3 CD177 NLGN4X NOL3 PGK1 SLC2A1 WNT8A ZNF578

Column: cvad010_supplementary_data.pdf-6-Unnamed_8
Caption: embryonic day 10.5 (E10.5) and at neonatal P1 were the mesodermal lineage (Mesp1+) (see **Supplementary material online**)  Click here for additional data file
Genes (10): CDH5 ENOX2 PSKH2 SHTN1 SLC35A3 SLC40A1 TRIB1 TSPAN7 ZNF717 ZNF761

Column: cvad010_supplementary_data.pdf-6-Unnamed_11
Caption: embryonic day 10.5 (E10.5) and at neonatal P1 were the mesodermal lineage (Mesp1+) (see **Supplementary material online**)  Click here for additional data file
Genes (8): ABCA8 LY6G5B NPPB PEPD PFKFB3 PHYHD1 REC8 TPCN2

Column: cvad010_supplementary_data.pdf-6-Unnamed_14
Caption: embryonic day 10.5 (E10.5) and at neonatal P1 were the mesodermal lineage (Mesp1+) (see **Supplementary material online**)  Click here for additional data file
Genes (9): CAPN3 CCND2 CD9 GNG11 LYZL4 MTHFD2 NTRK3 SLC1A5 TSPO

Column: cvad010_supplementary_data.pdf-7-NKAIN4
Caption: embryonic day 10.5 (E10.5) and at neonatal P1 were the mesodermal lineage (Mesp1+) (see **Supplementary material online**)  Click here for additional data file
Genes (9): CENPV COL26A1 HMGCS1 MOXD1 SPA17 SQLE TIGAR UHRF1 VWCE

Column: cvad010_supplementary_data.pdf-7-MEIS1-_AS3
Caption: embryonic day 10.5 (E10.5) and at neonatal P1 were the mesodermal lineage (Mesp1+) (see **Supplementary material online**)  Click here for additional data file
Genes (7): APOLD1 CCDC3 EBF4 NFKBIZ NMNAT3 PDGFRB PITX2

Column: cvad010_supplementary_data.pdf-7-ZSCAN1
Caption: embryonic day 10.5 (E10.5) and at neonatal P1 were the mesodermal lineage (Mesp1+) (see **Supplementary material online**)  Click here for additional data file
Genes (10): A2M MNS1 NQO1 PIP5K1A RNF115 SPRY2 TINAGL1 TSEN15 TUFT1 VPS72

Column: cvad010_supplementary_data.pdf-7-TAP1
Caption: embryonic day 10.5 (E10.5) and at neonatal P1 were the mesodermal lineage (Mesp1+) (see **Supplementary material online**)  Click here for additional data file
Genes (7): CCNL2 CKMT1A CRELD2 CYP26A1 SIRPA TLX1 TMEM26

Column: cvad010_supplementary_data.pdf-7-RP11-_676J15_1
Caption: embryonic day 10.5 (E10.5) and at neonatal P1 were the mesodermal lineage (Mesp1+) (see **Supplementary material online**)  Click here for additional data file
Genes (9): ANGPT1 BTG3 CRHR1 ELL2 KCNIP2 LDB2 PRKX SPATA18 TAFA4

Column: cvad010_supplementary_data.pdf-8-RNU2-2P
Caption: embryonic day 10.5 (E10.5) and at neonatal P1 were the mesodermal lineage (Mesp1+) (see **Supplementary material online**)  Click here for additional data file
Genes (10): BZW1 CCDC40 CHAC2 MAPK4 PRIMA1 PSPC1 PTPN13 SAMHD1 SLC7A2 TRIM17

Column: cvad010_supplementary_data.pdf-8-RP11-_268J15_5
Caption: embryonic day 10.5 (E10.5) and at neonatal P1 were the mesodermal lineage (Mesp1+) (see **Supplementary material online**)  Click here for additional data file
Genes (8): B3GNT4 COL11A1 HHLA1 HTR2C P4HA2 PDK1 PLA2G2A VLDLR

Column: cvad010_supplementary_data.pdf-8-TM7SF2
Caption: embryonic day 10.5 (E10.5) and at neonatal P1 were the mesodermal lineage (Mesp1+) (see **Supplementary material online**)  Click here for additional data file
Genes (10): ACOX2 ALOX15 DERL3 GATA2 HCN3 IDUA INHA KCNG1 LIMD2 TNNC1

Column: cvad010_supplementary_data.pdf-8-GRIN2A
Caption: embryonic day 10.5 (E10.5) and at neonatal P1 were the mesodermal lineage (Mesp1+) (see **Supplementary material online**)  Click here for additional data file
Genes (11): BBC3 CMBL DES ENG GSDMB ICAM5 NPY PTTG1 SGIP1 VAMP5 ZNF121
